Paper: PMC7608214
Source: Rummagene, which extracts columns of genes from supplementary tables. Genes are given as human symbols even where the study used another organism, and not in the table's order.

Column: 10489_2020_Article_1947.nxml--Fun
Caption: section, we provide a depth set of benchmark evaluation problems (as seen in Tables **2**)  Results of the comparative methods using the benchmark functions (F1–F13)F1F2F3F4F5F6F7F8F9F10F11F12F13
Genes (10): F3 F12 F10 F2 F5 ATP5PF F8 F9 F11 F7
